Paper: PMC6966835 (part 4 of 4)
Source: Rummagene, which extracts columns of genes from supplementary tables. Genes are given as human symbols even where the study used another organism, and not in the table's order.

Column: 40104_2019_412_MOESM14_ESM.xlsx-T0T2_WGCNA_Green_module-Unnamed_1; 40104_2019_412_MOESM14_ESM.xlsx-T0T2_WGCNA_Green_module-Unnamed_5
Caption: and polyunsaturated/saturated fatty acids ratio (PUFA/SFA) and saturated/unsaturated fatty acids ratio (SFA/UFA) (Additional file **14**)  Additional file 14: Table S14. Gene co-expression modules significantly associated with meat quality and fatty acids composition traits according to the WGCNA algorithm (AL-T0/AL-T2 contrast)
Genes (179): AAK1 ABRA ALPL AMOT AMOTL2 ANKRD39 APOM ARHGEF2 ARID5B ARMC7 ASAP3 ATOSB ATP1A1 ATP2B3 ATP6V1G1 ATXN7L2 BACH2 BCAR3 BCL7A BICD2 BMAL1 BNIP1 BOC BPNT1 CASC3 CDC42SE1 CDC7 CERK CERS2 CHCHD4 CIPC CNOT3 CNOT9 CNRIP1 CREM DENND6B DFFB DHX35 DMRT2 DNAJB1 DZANK1 EFR3B EN1 ENDOV EPHB2 FANCF FDXACB1 FGF1 FGFR4 FMNL1 FN3KRP FUCA1 GAS2L1 GATA3 GBA2 GFRA2 GLIS2 GLRX5 GMPR2 HDAC7 HOMEZ HOXD1 ING5 INKA2 KANSL2 KBTBD7 KCTD10 KDELR2 KHDC4 KIAA0040 KLF5 LMOD2 MAFF MAST4 METAP1 MRAS MRPL34 MSL1 MYO19 MYOG NAA40 NDEL1 NEU3 NFKBID NPAS2 NR4A3 OSBPL7 OXNAD1 PANK1 PARP16 PAXIP1 PCGF3 PDK4 PFKFB3 PGAM1 PGAP4 PHF13 PHKG2 PIK3C2B PITX2 PLA2G4E PLA2G7 PLEKHG3 PLEKHH3 POLR2H POLR3E PPIF PPP1R16B PRDM15 PRDM4 PTPN3 PXYLP1 RAB40B RABIF RDH16 RHOF RNF44 RUNX1 S100A14 SAP30 SCAMP2 SEMA4C SERTAD3 SETD6 SFMBT1 SIN3A SIRAL2 SIRT4 SLC22A16 SLC31A1 SLC31A2 SLC35D1 SLC39A7 SLC47A1 SLC4A3 SLX4 SMAD7 SMG7 SMURF1 SOX8 SOX9 SRPRB SS18L1 SYNJ2 TAF4 TENT4A TERF2 THAP9 THSD4 TIGAR TIMM22 TINF2 TIRAP TLE4 TMEM106A TMEM120A TMEM184B TMEM39B TNFAIP3 TRIM32 TRIM65 TSPAN18 TXNDC11 TXNRD1 UBE2Z UCK2 ULK3 VANGL1 WDR82 WNT9A XKR8 XPO6 YPEL2 ZBTB14 ZBTB16 ZNF395 ZNF518B ZNHIT3 ZSCAN20

Column: 40104_2019_412_MOESM14_ESM.xlsx-T0T2_WGCNA_Purple_module-Unnamed_1; 40104_2019_412_MOESM14_ESM.xlsx-T0T2_WGCNA_Purple_module-Unnamed_5
Genes (33): ABCG2 ACTG2 AFAP1L1 CHRND CHTF18 CITED2 ELL3 EMP2 HARS2 INPP5K LDLRAD4 MAST1 MATN4 MYCBPAP NUDT5 P4HTM PLEKHN1 PTPN6 RABEPK RAC2 RASGRP2 RFX5 RYR3 S100A4 SHF STAR SYT7 SYTL4 TMEM164 TRAF3IP2 TYROBP WDSUB1 ZKSCAN5

Column: 40104_2019_412_MOESM14_ESM.xlsx-T0T2_WGCNA_Red_module-Unnamed_1; 40104_2019_412_MOESM14_ESM.xlsx-T0T2_WGCNA_Red_module-Unnamed_5
Genes (115): ACAA1 ACACA ACLY ADAMTS2 ADCY5 ADGRA2 ADIRF AEBP1 AGT ALDH1L1 ALDOC APOE ARHGAP10 ARHGAP22 AXL BGN BOK C2 CDK18 CDR2L CERCAM CHRD CIDEC CMTM7 COL16A1 COL1A1 COL1A2 COL4A2 COL5A1 COL5A3 COL6A3 CSAD CSDC2 CYB561D2 CYP2S1 DGAT2 DPH2 EFNB1 EFS EVA1B FABP4 FAM149A FASN FBLN1 FKBP10 FMOD FNDC1 FOLR1 GALNT10 GSN IGFBP4 IMPDH1 ITM2C LASP1 LEP LGALS12 LIPE LOXL2 LTBP3 LZTS2 MAP3K6 MFNG MLXIPL MMP14 MMP19 MMP2 MRC2 MRGPRF NCS1 NOTCH3 NTN1 OLFML2A ORAI2 PDGFRB PGD PHETA2 PLIN1 PMM1 PPARGC1A PPP1R1B PRELP PRR5L PTGR1 PTPRS PTPRU RAB43 RBP4 RETSAT SCD SDC1 SFRP1 SFRP5 SGSH SH3BP2 SLC1A5 SLC25A22 SLC39A11 SLC49A3 SLIT3 SNX22 SPARC SRC SULT1A3 TBC1D10A TGFBI THRSP TKT TMEM25 TRABD2B TRAM2 TRIM47 TSPO TTYH3 VASN VAT1

Column: 40104_2019_412_MOESM14_ESM.xlsx-T0T2_WGCNA_Yellow_module-Unnamed_1
Genes (244): ACIN1 ADGRA3 AEN ALS2 AMFR AMZ2 ANXA7 AP3S2 APEX1 APTX ARHGEF11 ARIH2 ARPC2 ARPC5L ASCC1 ASH2L ATP5ME BAG1 BLMH BTBD9 BTRC BZW2 C9orf78 CCDC137 CCDC149 CCDC32 CCDC69 CCNDBP1 CCNY CDK4 CHCHD1 CHD3 CHMP4B CHP1 CLK2 CLNS1A COPS6 COPS7B CUL4A DAD1 DAZAP1 DDX39A DDX47 DERL2 DGCR8 DHODH DIABLO DUSP3 DYNLL2 EEF2K EI24 EIF1 EIF4B EIF4EBP2 ELL ELP3 EMC3 ERCC3 EXO5 EXOC4 EXOSC2 FAM219B FAM50A FBXW4 FGD1 FOXJ3 FOXO4 FUNDC2 FURIN GALC GALNT18 GET1 GID4 GLRX3 GLS2 GLTP GNPAT GORASP1 GPKOW GPN1 GRIPAP1 HAUS8 HDDC3 HMGN2 HPS4 HSBP1 HTRA2 HYAL2 HYPK ILF2 INO80C ISCA2 ITGB1BP1 ITGB1BP2 ITPA JAM3 JOSD1 KAT14 KDM2A KHNYN KIAA0319L KPNA6 LAMTOR2 LAMTOR5 LIPT2 LRRC28 LTA4H LTO1 MAP3K4 MAPK1 MED7 METAP1D METTL17 METTL9 MGST2 MLH1 MORN4 MRPL15 MRPL18 MRPL20 MRPL43 MRPL51 MRPL9 MRPS24 MRRF MTFR1L MYL12A NAALADL1 NAPG NCK2 NDN NDUFS5 NEDD8 NEIL1 NEIL2 NFKB1 NIF3L1 NIM1K NME6 NONO NOP10 NR2C2AP NSG1 NTAN1 NUDC OAZ2 PARD3 PBX2 PDAP1 PEDS1 PFDN2 PFDN6 PGBD1 PIGC PITHD1 PLPBP POLE4 POLR3C PPCDC PPP1R14C PSMB2 PSMB7 PSMC5 PSPC1 PTCD2 PTRH2 PWP1 RAD51B RALGPS1 RASSF3 RAX2 RBFA RBM17 RFWD3 RGMB RITA1 RNF14 RPL11 RPL21 RPL23A RPL24 RPN2 RPS18 RPSA SAAL1 SAP30L SELENOF SEPHS1 SEPTIN8 SH3BGR SLC25A26 SLC35B1 SLC35E1 SLC66A3 SLC9D1 SMDT1 SNAPIN SNF8 SOCS7 SOD1 SPPL3 SPRING1 SRRT SS18L2 ST7 STMN1 SUPT4H1 TAMM41 TBX6 TCEANC TCP1 TFDP1 TIGD2 TMBIM6 TMEM106C TMEM186 TMEM97 TMEM9B TNFRSF21 TP53RK TP63 TRAPPC4 TRIM41 TSC22D3 TSR2 TSSK4 TXNDC12 UBE2D2 UBE3D UQCC5 UROS USF1 UXS1 VDAC3 WLS XK YIPF1 ZC3HC1 ZCCHC4 ZFAND3 ZNF263 ZNF333 ZNF346 ZNF7
